Paper: PMC6467239
Gene lists read by software from the paper's tables and supplementary files (Rummagene). Names were converted to human gene symbols, whatever the organism studied; row order is not kept.

Column: thoraxjnl-2018-211929.nxml--Top_five_connected_genes
Caption: downregulated (figure 2C). The five most connected genes for each module are presented in **table 2**  List of top five genes by connectivity within each moduleC11orf70MYZAPCTHRC1CEP55SPAG4GLI2FCGR3APQLC1FOSL2HPNPRF1AP1M1FZD1HSPB7EXOC3PPP1R9A
Genes (16): PRKCZ, ACTA2, ARAF, KANK2, FKBP11, COL1A2, IGF1, NDRG4, CDCA5, DNAJA4, GADD45B, HLA-E, TRPV2, PKN1, DLGAP4, CACNA2D2

Column: thoraxjnl-2018-211929.nxml--Unnamed_2
Genes (16): IL6, LOXL2, COL14A1, DOK2, BIN2, SPA17, NEDD4L, SSR4, MELK, DBNL, CNN1, TYK2, PLA2G4F, JCAD, FMR1, AOC3

Column: thoraxjnl-2018-211929.nxml--Unnamed_3
Genes (16): CCNB2, STEAP1, STARD5, COL3A1, VSIG2, CNPPD1, SPATA18, RECK, MAFF, EPAS1, ILRUN, CSF2RA, LGI3, ACTG2, FXR2, PSMB9

Column: thoraxjnl-2018-211929.nxml--Unnamed_4
Genes (16): PIM2, TPX2, COL15A1, EDC4, IL12RB1, PGR, CCDC85A, KLC1, TPM2, RBKS, RASSF7, HEPH, FLVCR2, ABCA3, CSRNP1, PTPN14

Column: thoraxjnl-2018-211929.nxml--Unnamed_5
Genes (16): CFAP300, CEP55, AP1M1, SLC66A2, CTHRC1, GLI2, EXOC3, PRF1, MYZAP, SPAG4, HPN, FOSL2, HSPB7, FCGR3A, PPP1R9A, FZD1
